Paper: PMC3215751
Gene lists read by software from the paper's tables and supplementary files (Rummagene). Names were converted to human gene symbols, whatever the organism studied; row order is not kept.

Column: 1471-2164-12-508.pdf-1-Gene; 1471-2164-12-508.nxml--Gene
Caption: we extracted data on 506 allelic contrast tests for 286 genetic variants (Additional file **1**)  Genes and polymorphisms showing significant summary odds ratio (OR) of the addiction susceptibility from random/fixed-effects meta-analyses using allelic contrastsSLC4A7DRD4DRD2/ANKK1***BDNFCCKFAAHOPRM1COMTCNR1HNMTOPRK1
Genes (10): HNMT, BDNF, COMT, DRD4, SLC4A7, OPRK1, CNR1, OPRM1, FAAH, CCK
